Paper: PMC10104878 (part 22 of 99)
Source: Rummagene, which extracts columns of genes from supplementary tables. Genes are given as human symbols even where the study used another organism, and not in the table's order.

Column: 41419_2023_5788_MOESM3_ESM.txt--Unnamed_85
Caption: on five independent GBM expression datasets for all the human TFs [33] (Supplementary Table **S2**)  Supplementary Table S2
Genes (952): NEK4 OR1I1 SPATA13 BHMT TDRKH PPP6R3 B3GNT4 ASIC1 BTG2 NEU3 ALDH1A2 ATAD2 SGSM1 MMP11 NUTM1 PRMT1 CD151 TMEM38B ZNF764 NPBWR2 HS2ST1 DCTD PLIN3 CAPRIN2 SLC10A1 FKTN MTOR YIPF3 CLK3 CTNNA1 NPM3 SBNO2 WWP1 VPS35L SLAMF7 OMP CEACAM6 ARL6IP6 MED13L DCPH1 BPHL GTF2H1 FBH1 UBA3 CYTH2 UBOX5 RCC1L MKRN1 ZRANB2 HNRNPM ZFP69 EPM2AIP1 TGIF2 CD2AP SLC1A5 NSRP1 DOK2 CHRNA2 AFDN PTCHD1 HIPK4 KAT2A NCR3 CDK16 PM20D2 PGLYRP2 AGK ZNF157 KLK2 NKX2-8 REV1 TAGLN3 ORC2 PIK3AP1 XPO1 ALDH3B2 TNFAIP8 RBM15 CLDN17 SENP8 SHC2 CRYBB1 TRIM17 CHGB PPP4R2 PRX RIMS2 HRH4 ZNF99 DENND5B TCF7L1 TAF9B AGR2 RAX RBCK1 ITGB2 APC BRI3 HTR3C ZNF570 CA5B CST1 KCNJ9 YPEL4 TAS2R14 PCIF1 TEKT5 FLCN NFKBIB EPO CDR2 KDM4B NTAN1 EIF4G3 MERTK COQ3 E4F1 ADGRG1 ZNF559 ZNF223 ZNF585A CRYBB3 NKAIN1 HM13 CD79B ZBTB32 IFT38 NHLH1 CHRM3 NETO1 HEPACAM BTNL2 CACNA1B DND1 ALOX5AP KRT83 CHD9 ALPI ZNF100 SH2D3A PPP2R5C ZNF92 RXRA HTR3A ZNF286A CD164 TMED2 AURKA MOSPD2 MEOX1 OLIG2 SASH3 ZNF573 KLHL40 LHB ALPK2 CEACAM21 HMGN1 ELP1 FIZ1 SCUBE3 LUC7L PAF1 KDELR3 EXOC5 RHOT1 MFHAS1 CYP2W1 KITLG ADCY7 SNAP91 IQCK CCT6A ZER1 IGHMBP2 CAPG HPS4 DDX20 RLF TMEM147 EPHB4 ELFN2 KMT2A COL1A2 ZNF613 ZKSCAN2 PDZD11 WDR59 CHRNA4 AGXT RNPEPL1 TCP1 TAB1 TSLIG1 H4C7 FAF2 ARFGAP1 TNNT3 DDX3X SPTAN1 SMC3 MAP4K3 BCL6 ERN2 RASSF7 MAT1A ADAMTS12 PKMYT1 STXBP2 SHQ1 ZBTB17 OGA ENTPD5 PROM1 SLC7A2 TRMT5 MIER2 APOA1 CDK20 ZNF143 KCND2 BPGM IRAK1BP1 CDO1 CREBZF METAP2 FAM13C NEB DMC1 MYO1C TXNDC9 SLC8A1 GPR19 SS18L1 CBX1 TAF5 AGAP1 OR11L1 THBS1 ODAD2 TOM1L2 FABP2 ST3GAL2 APOLD1 ELP3 JADE2 CD19 OPCML FBL GRIN2D MFAP3 HEXD ZNF711 AKR1B10 MMD THAP1 CHCHD1 CCDC40 PPP1R12A CXorf58 PTPN22 TLR6 NCOR1 TCIRG1 SNTB2 PHF2 NFATC4 RASSF8 DMTF1 PSMD3 GSTA4 THEMIS2 ZNF146 SNW1 CABIN1 PUS7 NEUROD6 AP3B1 SETDB2 MEX3B TRIM49 ZNF460 SAG ZNF256 CLDN18 ZNF117 DDIT4L STUM CST9 DNAH1 SLC5A5 FOXP4 RPL3L ZNF430 PDXP STAM2 EHMT2 SUN5 TSPAN10 HSF1 FBXL16 SLC31A2 BCAM ITPR1 SOX18 TNFSF10 ABHD14A RAI1 SCN1A CACNA1D ATP6V1G1 MEF2B AVPR1A CTPS2 DPM1 UNC93B1 KCNE1 ICAM2 ZDHHC23 RPGRIP1L ABCF3 SPX PCDH9 GNG11 FIP1L1 TAS2R39 JMY INHA RCAN2 CTSV DDOST LSM6 AVP CALHM1 CACNA1I DNTT RCN3 HNRNPA2B1 TAGAP YLPM1 RFC1 IQCF3 CREB5 OR13A1 CCDC27 TTF1 MID1 CHMP1B MTG2 ZNF486 CD244 CRHBP ACTB NFKBIA TPD52L3 IL4 PPP1CC NFKB2 C1orf56 NFKBIZ RNF34 IQGAP2 IL1RAP FKRP CEACAM3 TSC2 MMP17 ZNF721 WAPL UGT2B17 SOX2 ZNF644 FBLN1 ZNF599 MYD88 CCDC9 WDCP ILK TAL2 ZNF16 MYO1A CXCL17 PRR15L NCR2 VPS33B ZNF784 ZNF25 TACC3 GRB14 GTSF1L SLC18A1 KIR3DL1 EN1 ZSCAN16 CCNT2 TMEM222 BLTP1 EID2B TRAF1 OPA3 POP7 CPA2 TRIM33 WBP2 METAP1 TMEM79 TSGA13 MAPT MTA2 TRIML2 NR2F6 MEGF9 TBL2 CHRM5 AMBP MED22 GMFB GDF9 SPPL2B USP33 RBM19 YTHDC1 TMPRSS6 SLC6A2 LGALS12 DES URI1 TPO NR6A1 C19orf47 LONP1 ANKRD11 CNKSR1 HSPA12A NHERF2 PPP1R11 ADAR DNA2 RTF1 THUMPD2 ANKRD23 F2 SRSF1 ZSCAN12 KAT6B TMEM259 CAMK2D ZHX2 PCYOX1 SLC38A9 DSP RAVER2 SNRNP70 GPATCH8 SPIN3 GPR174 RPL24 MICAL3 DEK SLCO3A1 ATG4B FAAH PRIM2 UPF3B SCRT1 MED12 UBA1 CCIN CERS6 BCR NR3C2 CLTCL1 APEX1 NOVA2 POU2F1 APOA5 SPATA25 TNK1 RFX7 PGBD2 CSF1 AK2 CALCR CLEC14A DDX39A KANSL2 ZNF180 LTF CAMK2G RPA3 SRSF4 LSM14A TAPBPL RFNG SON NACC1 ZNF562 PELI3 SDF4 ZNF800 TSPAN9 BRD8 ADGRL4 TRIB2 CDKN2D ATP2B4 KLF10 DHRS13 MSR1 PIH1D1 AHSG HCFC2 RNF180 NKIRAS2 SFTPD DNAH3 EIF2AK3 NLGN1 EPS15L1 ERAP1 CASP6 CAMSAP1 LGMN ZNF579 CENPU ZNF383 HOXA9 FGF21 NBPF15 SNX29 NF1 SGTB ZNF83 NUP133 MROH2B HSDL1 CXCR5 BMP3 CYP1A1 NFYC ARHGEF26 SAMD3 ADAT2 SALL2 FOXA1 ACTR1B CCNE1 FOXD1 ADM2 CSH2 ARID4A GP1BA CLDN19 LYRM1 TNK2 RAB6A GPR25 CARM1 SOCS4 ERCC6L PRRT3 MOB4 OGN PRPSAP2 TBC1D17 CREB3L4 C6orf89 ACVR2B RPL37 GLG1 RSRC2 BICD2 CRP ZNF551 LTB4R2 COX20 MTARC1 RNF135 TMED5 ADAMTSL3 FBXW11 UFSP2 HNRNPH1 CREB1 RABGEF1 CHRND FGF5 ZNF22 ESPL1 CRADD TBL3 ESYT1 URB1 MAGEF1 HDAC11 TSC22D4 DGKQ ZNF354A IPO8 SUGP2 MBD1 REST WDR1 NDUFS2 CDC7 RORA SEMA6A CUEDC1 TTC13 TM4SF5 MEX3C ZNF420 IRAG1 SUPT5H PRUNE2 HMX2 MDFI SMAD4 ELAVL2 GAS1 ZNF45 MAU2 CEACAM7 ABCB4 MED26 CIAPIN1 RPP40 CERS3 CDHR5 LRRC14 HLF ACOX3 UQCRB GCNT4 SPAM1 IL1RAPL2 MAP3K7CL CDSN FCRL2 CYP4A11 TTC28 SRRT ACTL6A TCEA2 CEBPZ SPATA31H1 UBE2N ZNF140 CNDP2 CEL LLGL2 POLR1G ASCC1 ZNF689 ANXA2 ARPC5 OR2G2 HCK OMA1 ATM HIBADH CLIC4 ALPK1 CLASP2 PLXNB2 ADGRL1 PON1 MSL2 CARD16 CARD9 NAP1L3 SULF2 SOX12 PNPLA2 CYP4F12 ACTN1 NR1H4 NODAL DCD MLKL RALGPS2 ZFP28 CDH11 CSF2 CEP43 PLCB2 FKBP3 SMNDC1 GRM5 FNBP1L NLGN3 POU3F3 UEVLD SMOX JARID2 NANOS3 OTUD3 SIX5 CDH19 IRF4 ARHGAP30 MYO9B PI4K2A MED17 ADH1C BARD1 GLUD1 MCTP2 DOK6 NTN5 MAP3K2 UBE2C HOOK3 CHD8 FBXO11 TMEM190 RIDA KIF12 KCNC2 ZSCAN32 KHNYN SEMA3G NETO2 SMG6 ZBTB41 STIP1 DHX36 DUSP21 SP100 TRIM44 PHLPP1 ANKRD49 MECOM RBBP8 EPC1 SLC25A13 ACTR3B HMCN1 APOH ZNF415 FEN1 CPSF1 AXIN1 CKLF OSBPL7 GAS7 PI4KB MBTD1 PGRMC1 GIPC1 HOXB7 ING4 DGCR6L GATA2 RRP15 RAB27A ZNF189 ITIH6 ICE1 ELL2 COX18 ZFP90 ADGRD2 RBBP9 ENTPD8 ABCA8 TUBGCP3 H1-10 ADD2 CCL5 ASIP MTF2 BDKRB1 DTX3L AIRIM ATAD5 PRDM10 DOT1L OTX1 TRIM47 TULP2 SCAMP3 GSR ZNF184 SLC2A13 DNAJB14 CDH6 NEK6 DOC2B ADRM1 FAM120C COPG1 SERPINB3 BIRC5 EIF2B4 GRIN1 SOX13 PEX10 TAF4 FAM107A U2SURP CNOT8 OBSL1 SLC43A3 FSTL1 GOLIM4 ANXA5 BCDIN3D ATP6V0C CIZ1 OR10G7 APBA3 UGT2B10 HIVEP1 UTP14A TET3 HERC2 KHSRP INHBC PHOX2A IGFALS RAB13 FAM117B DNAJC24 ZNF772 MRFAP1L1 ZFP37 SH3GL3 CERT1 NDP MSH6 ALAS2 OR10H1 AURKB CAV3 MIB2 H4C13 ZNF875 UBE2M PHF20L1 DDX49 ARL6IP1 AGPAT1 NUPR1 PTMS SLC25A24 SMC5 OR2AE1 INTS6 PHACTR4 SPIN1 POU3F4 DUSP23 CHML AICDA SIRPD ZCWPW1 IRGQ KCNS1 NRN1 GLCCI1 SEMA6B NKX2-1 DSE DKK4 NR5A1 SGSM2 KPNB1 YPEL1 CR2 TPP1 PTGER1 EZH2 COL5A2 COL6A1 E2F4 LIM2 HACL2 ERO1A SETDB1 TIGD7 CCDC198 RHBG ZNF627 KHDC4 CCKAR ACTR1A RBM23 COL4A5 GLB1L3 UBE2Q1 TNNT2 SSBP3 CHGA CRY2 ADGRB3 EIF1 ZNF766 CDK14 TNFRSF19 POLR2F ZEB1 CTSE ADAM10 SPECC1L SPTA1 ZSCAN10 STT3B RARG MRPL30 MAP3K3 UCP3 RTL6 EFCC1 YOD1 FOXN1 ITIH3 THSD4 HTT SKAP2 SRCAP LRP2 GNG12 DCUN1D2 NTNG2 CPLANE2 ZNF547 FNDC8 ASH1L SRP54 ARL13B FKBP11 TMIGD2 KRIT1 SLC2A11 PRPF8 NXPE4 TMCO1 POLI TSC22D3 GSE1 FSHR ANAPC7 GPBAR1 OR51I1 CIMAP3 KAT6A MED24 DCDC2B KLRG2 ZNF532 PURB

Column: 41419_2023_5788_MOESM3_ESM.txt--Unnamed_86
Caption: on five independent GBM expression datasets for all the human TFs [33] (Supplementary Table **S2**)  Supplementary Table S2
Genes (952): AIM2 LYSMD3 PNISR LRRC74A MIA2 INPP5A ALLC NBPF3 DDX4 OPRL1 PEG3 THTPA MSTN CYP17A1 COMMD3 CHDH VAMP5 RANBP10 RNF139 UNC5CL PLEKHA4 CLEC4M CNOT6 SRRT DLG1 SPATA32 CTRC CPLX3 OR3A3 EPHA7 TRIM9 DNAJC8 IQCC AQP4 FAN1 ZNF227 AR NUDT11 AP2A1 RHBDL1 CAD KCND3 FABP2 LRRC49 MAPK14 TAF15 CD226 ZNF607 TOP3B WNT10B PNMA2 SSX3 TSSC4 C2CD4B PELI3 CXCR6 ARK2C DHPS TTYH1 EPHA10 CSTF1 LZTR1 MAFG CBX2 HEYL PARD3B CDON PAK4 PFKL FANCC REV1 C2CD4C LMAN1L WDR3 FASN PALM2AKAP2 PRPF6 ZNF562 OR10J1 PCNX1 SRRM1 RIPPLY2 TMED7 RNF121 NT5M HOXD11 SOX14 MYRIP TFDP1 MLLT3 TCIM ZNF594 WDR47 CD6 ZNF446 ZNF653 ZNF324 METTL5 TLX1 PCDHGC5 SLC5A1 SS18 ZNF25 ZNF564 ZNF569 DELE1 SLC2A10 NKX3-1 PRAME MMP26 C14orf180 ARHGEF26 STK35 DLGAP5 PRELID3A SYNPR ELF4 HEXIM1 CACNG1 NHLH1 HSF2 RAMP2 XPA NOTCH2 TCEA1 WNT11 TSBP1 PLXND1 CUL3 ZBTB7A MBTPS1 UBC HOXA4 ANK3 TTC22 BEX3 BLVRB CLPTM1 ITIH1 ADAM15 ZBTB39 REM1 FAM241A RELA MRPL44 CCL1 TRIM15 BMI1 CA7 ATP10A SETD6 SLC25A11 IGF2BP3 ZNF565 PRKCD CD40LG CRYGA NFKB2 JAK2 TMEM68 SNRNP200 CEL HIPK2 TXK CLDN6 ATOH1 ODC1 ZNF555 CD86 MUSK TMEM52 HOXB8 MPDU1 MAU2 ZNF711 TBC1D12 SLC6A4 TTC4 ITIH3 CTBP2 APOC2 MED27 CPQ LYPD1 ADRA2B SPDEF DHRS12 NUDT4 TARDBP POU6F1 SLC16A9 CACNA1B RMDN3 MAP9 ESCO1 SLITRK1 ZNF473 CCDC9 MDGA2 PABPC3 UCN3 IK DPYS PDCD7 BRF1 DMD MASP2 ADAMTS9 TERF2 ZNF567 ENG TSHZ1 FAM163A BOD1L1 ESR1 OTUD7A DLL1 TRMT10A PUM1 SLC38A3 SPATS1 N4BP2 CACNA1E GPR174 MAP4K1 ALG5 PCF11 POLR1B CCL19 DHX34 OR10H5 GALC ABCA9 PNCK SNX8 CIROZ STK36 TTBK2 SLC26A7 ANGPT4 VAV3 NRG2 ATOH8 SNX33 GRAMD1C RCL1 EDN2 ZNF548 ZNF134 ANKRD27 RCAN3 LIMD2 BMP4 KCNS3 COL3A1 DBF4B ROBO2 CATSPERB EEF1D ABCB6 CTDSPL2 ADAM10 P2RX1 CAVIN2 DIMT1 IRF4 UFL1 PPARD NCOA6 RAVER2 CELF1 AGPAT5 LARGE2 TTLL10 PGAP1 MYOD1 PDE3B GABRR1 SPRY1 ZBED5 PGF CPEB3 STARD3 TINCR MFHAS1 GABRP CD63 MMP11 KAT6B RNF166 TUBGCP4 ARHGEF1 TRDMT1 RBM20 CD58 RNF214 ST6GALNAC4 ADAMTS5 SMAD9 VBP1 GFI1 DBT PRSS55 KMT2A ZNF394 SLC25A3 MXI1 GATA1 E2F3 SYNJ2BP HEATR1 RBFOX2 OLIG2 G2E3 MRPL55 ITGA2B THAP6 PLCB1 SHKBP1 PTMS ZFP1 EPS8 ZNF136 MTA1 CCDC88A TEX10 FGF13 MNDA ADD3 SPG7 FNDC3B PLEKHA7 ZKSCAN1 HHIP HDAC3 LTV1 KCNB2 JAG1 HOOK2 FAM124B PSMB3 WNT5B HAPLN1 CXCR3 CUL5 SQOR GALM KIZ ANPEP AMN ACTR6 TYK2 NEK9 BFSP2 CBX4 PKP3 SLTM DNTT MIMS1 ZNF431 MAGEF1 BTN2A2 MSR1 SLITRK5 COLGALT1 IQUB MED17 FAM216A OMP THOC2 WIZ SLC31A2 PTK6 RPS3 BFAR SRRM2 CLDN23 USP25 STIM1 TTC7B GRIA4 CSRP1 MYT1L ZNF766 BCLAF3 PPM1E FST IL6ST CRIPTO MIB1 SFT2D2 CD247 SMC4 BRD10 CARF VAV1 G6PD PHF6 PABPN1 TFB2M MNX1 CRTAC1 CATSPER1 ZNF786 FUBP3 TBC1D8B SAMD9L RBM26 TMPRSS4 VHLL STK10 SASS6 CEP135 TMEM252 GPR152 PTPRS MUC5B ZC3H11A CDH16 MYH11 ZSWIM5 LRP6 MYO9A PABPC1 CCR9 ZNF585A ZNF527 NIPAL2 OR51I1 ZNF45 METTL6 PRRC2C HEXB GPR42 NTHL1 JSRP1 OTOF DUSP9 CNNM3 HDHD5 SNRPC PREP SEC24B CXCL2 ADIPOQ MYO1G ZNF41 STXBP1 PRKACA SACS MUC6 KIF2C SNAPC1 TMT1A DDR1 PARP12 OXSR1 PPIP5K2 CXCR5 APOA1 EXOSC4 TMEM186 MRPL19 EID2B CLN3 RRN3 TAS2R1 AMN1 TONSL KIR2DL4 RHOT1 DNMT1 SIPA1L1 SLC46A3 COL6A2 RIPOR3 PRAMEF8 PIK3CB SHCBP1 APOBEC3G CLIP1 POLR3B CYP4F2 KCNH4 BARX1 SLAIN2 RLIM TMEM255B SMARCB1 HK2 SOX6 CEP290 CHD2 MIER3 KIAA0408 ZNF571 SEMA6A RBM7 TTC28 CFI CSRNP2 MYLIP ZNF420 ATG12 COX6C C8B EIF2AK1 HHLA1 PDPR MLANA BMP15 CEACAM7 ZNF329 CASP4 CNPPD1 IVNS1ABP MTSS1 CIZ1 ARPC1B RHO SPICE1 USP51 SOX2 CRX CST1 MYH10 ACIN1 DYNC1I1 CHRNA9 ZNF10 TPX2 MAP3K9 YPEL1 LARS2 TKTL1 KRAS ALDH3B2 GAS2L1 TACC2 PSIP1 PRR14 OR2H1 ARHGAP9 ELMOD3 PDCD6 EPB41L4A LKAAEAR1 ZBTB7B CLIC2 LRRN4 MDC1 ZNF296 GHRH SOX9 TOP2A USP4 ZNF112 BTNL3 LIX1 VGLL2 OXT DNMT3B MTF2 CDCA7L PAM PITX3 FBXO28 MICU1 ALB WDTC1 RAPGEF2 PYCR1 AKT1 RFX2 ZNF280C SHD KCNJ10 HTN3 KIF15 CRYBB3 GAB1 TENT5B UTS2R CD1E JUN EGR4 NFYB SPIB CRHR1 HES6 ZNF837 CNTFR SPPL2B RBSN CYTH1 DMXL2 C11orf16 EFR3B FSCN3 SRSF3 ANKRD2 SKAP1 DHTKD1 NALCN ILF2 RASGEF1A ZNF74 DOCK6 AZU1 GARIN4 SIRT1 MTCL1 CFAP53 DAZ1 DIABLO GTSF1L LDB2 HECTD2 M6PR MARK1 CRYAA CTDP1 VSIG4 HRH3 MIDN MDFI ZNF610 P3H1 TRAIP ZNF347 HNRNPR SLC19A3 GAD2 HIPK4 ACTB PTBP1 APOL5 ZFP37 TOB1 FBXO21 UQCC6 SRSF11 LSM5 CCT7 DNMT3A ARAF SLC22A11 DNAJC5B HMGA1 CEP57 SLC47A2 ZCCHC14 PI4K2A CRP DCK EMILIN1 BMP3 ZNF23 PDCD2L CHN2 GML SLC17A7 TFF1 TGFB1 ZNF488 PLEKHB1 SMG1 KCTD10 ANKRD49 TOR1A RELT CDKL5 POLA1 PCSK5 KRIT1 OR13A1 MECP2 MXD1 MPL SPCS1 MPP1 IGSF6 GYPB KBTBD4 BCL3 BAIAP3 DPP6 NGLY1 CHSY1 CCR2 NSD3 CASK SLC25A29 VWA3B KLHDC1 RFX1 ALDH1A2 GPR6 KPNA4 RAB27A SPRTN MAFB UNG GATAD2A MKRN2 FEV FUS ZHX1 CDK8 LGALS1 ZNF516 SUGP1 SPAST CCDC28A CHI3L2 ZNF20 C2orf81 TJAP1 KCNAB3 ZNF84 REG3A PCIF1 ZSCAN9 NECTIN4 RPL18 LNP1 DOK4 AK7 FHAD1 MORN1 RAPGEF4 SLC6A1 EDC4 ZNF232 LCE3E DOK3 ZNF175 TAF2 UTP20 EPN1 ASCL1 MISP TNS2 MGRN1 DYNC1LI2 RBPMS SGMS1 NDFIP1 ZNF197 NXPH2 APBB3 SCARF2 CXCL17 APC DLK2 FRY AOAH BTAF1 ZNF599 MBD5 THSD7A EHD1 ZNF239 OR4A16 TCERG1L GSTM5 BMAL2 LRRC40 HES5 CST7 SMO RAB35 ADNP KRT17 TAS2R16 TRRAP FBXW7 MIXL1 ZNF839 ZNF304 CBLN2 CREBBP ZNF207 GADD45G BASP1 NRL PRKDC MYO18B LPAR3 FBXL6 PHOSPHO1 TRIM22 ERLIN2 NME4 SFN ENAH CYB5R3 ZNF266 PANK3 SLC1A6 PLD4 CLCNKA GUCY2C NKX3-2 ZBTB2 TFG PCDH8 FTH1 PLP2 NLK KNG1 TYRP1 FIBCD1 SAFB2 PHF20L1 ERICH1 POLR1G IFI35 CIITA CYP26A1 NACC1 MEX3A PTDSS2 ZNF358 SEC61G SLC5A5 B3GNT3 ARVCF ADD1 NCOA3 NAA35 NFIA SPTBN4 HSPA9 GOSR1 SFPQ PRPF31 MYH13 MEGF8 STC2 ENO2 VSX1 GSK3B OR1A1 EVX1 APPL1 FUCA2 VMP1 TSTD2 SIGLEC7 PDIA6 NOM1 HDGFL1 EPB41 GPR27 CDH4 ADAMTS15 CPAP SLC67A2 KRT4 ZBTB24 EPB41L4B ADORA1 IVL NR2E3 ZNF335 HDAC5 ZNF334 EIF1B SYNPO2 PKD1 AXIN2 YLPM1 FAS BIRC5 NUP37 TNFAIP8 C6orf136 HNRNPD SALL4 BSG RPRD2 PTH1R IFT54 SEMA4D FUT1 NPAT TBKBP1 ADAM22 HACD2 OCA2 MRGPRX4 IQGAP2 ME3 FBXO17 ESRRA EPHA6 ZNF574 FRK RBM43 BLOC1S1 RPS16 CIMIP1 CDCA4 PRR15L CSF2 PXN NRF1 TENT2 ALAS2 RIC8A MTERF4 CEACAM3 SATB1 ZFC3H1 AKAP10 AIRE PRRC1 STK17B SETD2 FUT2 CAPN9 CC2D1A HSPA5 ITLN2 KCNA3 ZFP69B BSPRY ZNF155 ITGA4 TMEM41B PLEKHO1 ZCCHC2 HOXA7 ZNF627 SP4 ITPR2 CAVIN1 TEKT5 RSPRY1 CNIH4 KCND2 TRIM45 ERCC3 SLC33A1 NCR1 ZNF281 ANKRD13B KIF5A BPIFB6 SLITRK2 BMP2K

Column: 41419_2023_5788_MOESM3_ESM.txt--Unnamed_87
Caption: on five independent GBM expression datasets for all the human TFs [33] (Supplementary Table **S2**)  Supplementary Table S2
Genes (944): CYP1A1 CPNE9 EIF1AX HOXA10 OR4A15 ZNF236 NEO1 POU3F3 GDF11 LRRC17 FOXB1 IL17RC SPOPL TENT5C CAVIN1 CEP164 SAMD11 CUL4B LAMC3 GPX2 PCBD1 DCTN5 CNOT3 CIITA SPATA25 TNS4 COIL SRCAP HRH2 OTC PLXNB2 NIPSNAP3A TXLNG IFNGR2 MYH14 CACNA1F PAK3 FAM50A SNX27 KRT7 PLPPR5 BTBD2 ZNF37A NDFIP1 CYTH2 FAM111A DYRK1B ZDHHC8 ZNF214 STK36 CHN1 HTT MB RPAIN OS9 XRCC5 DSTYK WDR36 TRIM25 NRSN2 FASLG KDELR2 KCNA2 BMP4 FSHB ZNF644 SLC22A8 KRT32 CEBPG UNC13D ADGRA3 RGL2 MYH1 SIPA1 STON1 SEL1L2 COL5A1 CD38 CANT1 RGL3 PAX6 ALDH16A1 ACTB POLG2 SYK CHEK1 PTBP1 OSBPL6 TJAP1 GLYCTK SYT13 SELENON AP3M1 IQGAP3 ZNF227 IFI16 G6PD THOC7 ZNF10 BPIFA3 PLA2G1B CYSLTR1 CRYBB3 ARHGEF7 DOCK2 RNF8 ANKS4B MECP2 SOX4 MAP3K13 TMEM87B PDE11A EPHA1 APOOL ALYREF R3HDM4 DNMT1 FBN1 POU5F1B WRAP53 CDSN SMURF2 ZNF20 DCAF7 SSB YLPM1 VAV3 CMTM4 ANKRD53 DDX43 CCL23 PRSS35 RAPGEF6 ZNF454 KIF11 DNAAF2 KHDRBS1 DDIAS AP3D1 SLC9A1 SEMG2 AMMECR1L ARHGEF1 ASXL2 KLK2 KCTD17 MALT1 PHOX2A MOXD1 DKKL1 CREBBP NPRL2 WDR33 SHOX KAT2A LYRM1 THEM6 GGTLC1 TMEM131 HTATSF1 TYSND1 TENT4A MTSS2 CD80 ALG8 APPL2 IGFL2 TIGD2 MICU1 XKR4 FYRD1 ZNF423 TOPBP1 NCR2 ZNF441 TBC1D2B AJUBA ZNF784 GARRE1 LHX4 SEC24C SPIN4 NGLY1 EPHA7 PRSS50 MSRB2 MBD2 NUCLEOLIN LPXN ZNF468 REPIN1 TAX1BP3 C5AR1 STC2 CSF2 ERLIN1 DEFA6 SOX11 STARD13 ARHGEF26 DUSP11 DHTKD1 ZNF75D CRYGD PLK1 EXOC4 BRD8 A2ML1 CBL UFL1 PCM1 ZNF366 CHD5 CDK5RAP2 IFNAR2 ECT2 GNRHR ZNF415 RBM34 USP42 EWSR1 ZNF548 C10orf95 MCF2L ZNF546 CDC25C ZNRF4 CD93 ATG2B NPAS1 PTPRM COLEC12 ANKZF1 CSF2RB CEL NLRP9 RSBN1 CACNG2 ALG2 TLL2 CFAP45 APC2 CRYGC SENP7 VIL1 HELQ MSH6 MED26 PUS1 ACOT11 PIWIL1 STIMATE ZNF532 PPARA TUBGCP4 SIRPA TTC28 PITX3 TTC9B NOP14 ZNF318 TCF21 P2RX2 PRPH SERPINE1 F10 FBXL17 DDX51 ZNF570 KLHL23 GRM2 CEACAM7 HSPB3 TRERF1 BORCS6 SKIC3 EIF2A PTPRA ZNF302 ZNF649 PHACTR3 ATPSCKMT FTCD FCGRT RNF40 ACSBG1 RNFT2 TXNRD2 HROB RFTN2 KCNAB3 FILIP1L STX7 WEE1 FAM170B COL8A2 QTGAL SPAG6 SFSWAP LCOR ZNF625 PPIF ISL1 C12orf42 UTP23 PRAM1 PHF20L1 ZNF226 TMEM259 ZC3H7B ZNF512B DDX31 ANKRD11 CLDN17 JAML CTSZ SCAF4 TMC6 KRT85 BNIP3L PGAP6 SUGP2 ESR1 CNR2 AMFR GPR4 CLCN3 TAOK3 RICTOR GGA3 CCSAP CRHR2 KLF10 SRM ZBED3 SNX5 CEP135 TAF1C TTLL9 NFXL1 IL17RD BMAL1 SLC45A2 ARHGEF18 ZSWIM3 STK11 GPATCH8 GASK1B COL5A3 KCTD20 RXFP3 PLEC FCAR TRIP6 MBIP TRIM31 OR10W1 ZBTB14 NSUN6 ZNF567 PLCL2 WWTR1 MYORG DUOX1 ZNF566 PRAP1 HOXB9 FNDC3B FBXL13 KCNN2 MICAL3 DIO1 ZNF230 ZBTB34 YAP1 RNF122 ALDH3B2 FCN1 BRCA1 LGALSL DPYSL3 CARD16 FZD3 KPNA5 LEPROT DMTN AGPS SNX32 PASK ACVRL1 PRLR MME PAXIP1 CLEC11A CFL1 ATAD3A CD7 CNGB1 TRIM22 CNRIP1 FOXN2 CARD10 ZBTB33 ZNF30 ZIK1 DHX8 PSTPIP1 FUT2 SUZ12 LAMB4 MRM2 GABRQ ATF3 CD72 TFAP4 GPM6A LRCH2 CHD4 IFI44L FOXN4 CDC6 ZMYND11 NFATC3 FAM120C EEF2 ZNF221 LBR FGA TAF5 EPCIP AP1M2 RAB40C PDCD2L UBXN2B IL37 LRRC37A3 TRIM29 NKAIN4 LCMT1 CYP2A7 CD164 ARSK MUC7 KLK6 ANKRD9 PNMA1 ZNF92 DOCK3 YEATS4 ITIH3 ALDOB GAK EDN2 GIMAP2 AQP6 CIMAP1A GPX8 HOXB3 AFDN SCAPER PIGV HTR1A G3BP2 SIRT6 NT5C2 CFAP52 APAF1 DGKQ NREP RNF175 KIAA1549 CLCN1 MITD1 ZNF133 SCGB1D2 ARAP2 ZBED8L PRKD1 SNAP91 CUL9 CLTRN TCF3 TRIM8 KSR1 GFRA3 RGS19 MSANTD2 DOK6 RNPEP SDHD SRGAP1 LAMTOR5 LRP2BP TACC3 TRIM33 MTNAP1 FIG4 ADARB2 ACSS1 KRT222 CCKAR KLHL2 ZNF285 CHD6 CHRND ZC3HAV1 CELSR2 UBQLN4 TF TFAP2C TMEM33 TMEM178A CSPP1 ZNF418 DENND1A CTCF CST8 SPATA22 LGALS3BP SPAST ZNF217 LRRC75B PARP10 CTDNEP1 TCEA2 CCNA2 MLNR OLFML1 MXD3 TMEM60 KDM4B CWF19L1 CDS1 KLK7 SLC44A4 ZNF397 CYP2C18 CHRM4 RFX1 SMIM43 GLYATL2 AGAP1 OR2K2 MAML1 NBR1 HTR2C LANCL1 ZKSCAN7 NOVA1 POLR3GL TMPRSS13 RAB34 CYBRD1 PAK5 CCIN BDP1 KMT2A DUSP5 ANKRD49 S1PR3 ANP32D SRMS CST3 PPTC7 PIK3R2 FABP4 TTI1 CTHRC1 KCNE2 IGF2BP3 SLC4A7 NRAP MKLN1 HSPA4L BIRC5 SLC17A4 OGDHL BARD1 ICE1 ADAR CRYGA SPRED1 CXCL1 MINK1 SEC61B RESF1 SLC27A3 SRSF3 TSSK6 DCLK2 NEUROG2 TMOD3 MTG2 FMR1 TMED3 RBM15 ASNSD1 HPCAL1 CHMP7 ARL10 BEST2 CST11 ZFAND2B UPF3A BTN1A1 AKAP10 OR10H3 RECQL4 FOXO4 NOLC1 CCNJ TSTD2 CALML5 SLC6A4 CSRP2 ZNF430 CCDC198 SAP30BP EIF2S2 TMEM273 GORASP1 SULT2A1 TRPM1 ERCC2 DOLPP1 BTF3L4 ZBTB2 TRMT9B DGKB CD109 CCL27 N4BP2L1 NFRKB PCNT HSPB7 PJA2 CAPZA1 RNF169 NUP133 EFS SSR1 DEFB118 LPAR3 USP48 TENT5A FNBP1L DAPK3 SLC27A1 ABCC5 OR2H2 SOAT1 TAS2R4 TRIM24 UIMC1 SERPINI2 POLDIP3 GTF3C5 ITGB4 NPBWR1 TLN1 FBXO46 ANP32E MYOM3 KCNK17 TSSK3 NDUFC1 FNDC8 PNPLA6 DCP1A ZNF516 CISH REEP4 ADNP CDK5RAP1 SOAT2 FOXJ3 OR2H1 PHF21B XYLT1 ZNF706 GSDMB P2RX6 KIF1B ZFX MPO SF3A3 UBN2 BSG FANCL P3H4 AOX1 RNF146 AHCYL1 HK2 OR2W1 JAM2 TSHZ1 ZNF696 RGMA RAX2 EPO SLC39A12 SMARCA2 DEFB121 DLG1 MUC3B KAT6B NAA16 DES VN1R2 WSCD1 BLNK PIAS1 ZNF45 TSPAN18 ONECUT2 ATP13A4 SOX21 AGXT PLPP3 PRSS55 CCNG1 KDM2B GPRIN1 MCHR1 EPHB1 TSLIG2 CSTF2 RPS4X NUFIP1 TNPO1 SLC47A2 ZSCAN25 BMPR1B MMP27 ZNF251 PKNOX1 ZNF287 SIGLEC1 ACTR3 DPP8 FOXRED2 PCK2 BCAM MLLT10 LRRTM1 WNT6 ZFYVE27 CCL17 PSMD11 TAT CAMTA2 MS4A1 SARM1 HMGB4 C9orf50 EXOC3 CARF HP1BP3 ZNF311 CDX1 KCNC2 SMAD5 ASCL1 WFIKKN1 GCG FBXW4 DDX4 ZNF599 GMIP ZNF470 SLAMF6 ZNF14 ZNF777 OR4D1 FTL NEK4 TCERG1 FAP OSBPL7 SPPL2C DUSP3 OVOL2 HEY2 HDAC2 AGL KLHL25 MAST2 PAWR NKTR ALOX12 DDI2 POLH OR4C16 RALGAPA1 CILK1 ZNF3 TMEM39B SHOX2 CD300LB TMPRSS6 GDAP1 PPME1 CLDN14 PAPOLA MORC3 ADGRL3 ZNF253 KCNMB4 ZNF180 TSGA13 MSX2 FGFBP3 EEF1AKMT3 FAM135A MAP3K2 TOLLIP SLC25A20 BMERB1 MAP4K5 CUX2 PACRGL DCUN1D4 ARMCX1 NOX1 FNBP4 MBTPS1 KRT74 STT3A ST3GAL1 KLK13 DMWD KYNU PLSCR1 PHLDB1 NFAT5 PANK4 LRRC36 OR6B1 SGSM2 CEBPE BCL2A1 LRIF1 ARHGAP22 ATRX TAF2 GANAB LRRC37B MIER3 RPL3L SLC6A13 SYT15 LRIG1 CALHM1 NOTCH1 RNF14 ASB12 TPSG1 ZNF345 OR51B5 CDC42BPB TTC17 MTERF1 PSMD5 IGFBP2 CXCR5 MED29 FGF17 UAP1 ZNF799 BMP5 NAT9 NBN ZSCAN9 SERPINB6 GTF3C2 STRN4 ALOX12B ANKRD12 HNRNPUL1 POLR2I LIMD2 JUN FANCM IAPP TMED2 TCIRG1 ZNF112 SPAM1 C4BPA PAX1 ATP4A KIDINS220 FBXL8 MAGI1 MAL2 YPEL1 NAA40 NPHS2 PTPN12 OAT MAP3K10 CTSS LTO1 CRIP2 ADGRG2 SGPP1 SNAPC4 NHSL1 KLK11 IVD SCRT2 PPWD1 ADRM1 GZMM ZFP28 RHOT2 MORC2 AMER2 ADRA1A CCNF TXNDC5 FAM13C ZNF787 ATAD2B NKX2-8 NPAS3 ZC3H4 RAB35 NOL11 ANP32B IVNS1ABP TLE5 SALL3 CCDC9 DACT1 TTF1 C7 HIBCH LRRK2 IFRD1 STXBP6 FARSB FUT6

Column: 41419_2023_5788_MOESM3_ESM.txt--Unnamed_88
Caption: on five independent GBM expression datasets for all the human TFs [33] (Supplementary Table **S2**)  Supplementary Table S2
Genes (933): UTP6 TET2 VPS37A NRG2 JOSD2 TP73 KRT74 CYP2C9 CAP1 RPGRIP1L LOX PRPF6 TNKS PCDH8 BTRC OR1D2 MAFK SOX11 ASNSD1 SMO MIB1 VPS50 CREB3L4 SLC17A4 CEP104 ADGRL3 CELA2B NUP107 KCNC2 RPS2 ZNF581 PPP6R3 DAPK2 CSF2 SARS2 LRRC43 CBX1 TUT1 ZNF486 L3MBTL1 EFEMP2 MORC2 CSN3 TMEM131L TUBGCP2 ST8SIA2 SLURP1 CYP27B1 PATZ1 THOP1 SMAD4 SNRPC ZNF225 DNAH1 DPYSL4 KLHL31 NLGN1 SLC12A4 CASP7 ELAC1 TTBK2 DGKB DKK4 TTI1 RUVBL2 FES ADGRB1 VCPKMT NAP1L3 OR13F1 STK35 PCDH19 KIF18A MTMR1 TBC1D10B FCN3 SUPT5H COX7A1 ATP4A TTC3 LRRC32 SREK1 CACNA1F GNA11 CYP1A2 SH2B2 PRR15 CACNA1H DMAC2 RBM15 CDC42EP1 RUNDC3A C2CD5 CNOT4 PFKL STARD10 USP21 CBL TIMM13 LRFN1 CMTM5 IFT81 KDM1A TP53I13 PNRC1 NPBWR2 GABARAP SLC6A5 OPTC ETNK1 GPR32 RSF1 PTPN23 BAZ2A METTL22 NAE1 MMD2 CAV2 ADAM11 GADD45A PPAN PSME3 SCAMP3 IFI44 PEX10 S100A11 SIX1 TAF1A TUBGCP4 LHFPL2 BNIP3 PIGR CASC3 PLXNB3 TAOK3 OLFM1 MYPN EPO OPA3 MIA TRIM10 ZNF202 GPSM2 ZFP1 TRIM6 CD1A ZNF385A ANP32A HAND1 IRS2 STXBP4 PAXIP1 ZNF606 C7orf25 RER1 THOC1 KRABD3 C12orf60 ZNF177 ZNF615 EPB41L4A BAZ2B RGS2 SF3B2 TXNDC16 CLDN19 CACNG4 GATA1 IL17RE MYL9 FSTL1 CHD8 TPSG1 CDH5 UBA2 UBOX5 IKBKE SH3RF2 PLA2G12A CYTH1 SYNGR4 DAB1 DLX1 ARHGEF4 NARS2 MEA1 RPS6KL1 VGF EMC1 CARD8 ZNF324B CCT7 POT1 CFAP126 KRT6C GRK4 ENPP1 FTCD ZNF112 TOP1MT CCL22 METTL16 ZNF551 ZNF12 ALOX12 SRPX TANC1 BTNL2 XIAP ARFGEF1 PURA ZNF211 IMPA2 MEGF6 PIDD1 DHTKD1 ARIH2 PPP2R5A SPIN3 ACTL7A BCCIP NOLC1 SPDEF DPYSL5 PTPN6 PTOV1 RCBTB2 ZNF223 RBM10 CTCF CAPN15 NFAM1 SDHA TMC1 ARNT PNPLA2 ZNF93 MARK3 GMIP CDH16 KLK4 SPATA25 SORL1 WIZ PDCL ATXN2 ADRA2C CTDSP2 TFCP2 CNPY2 IFNGR2 PDZD4 TSGA13 TIGD1 ZNF30 ACTL7B EXOSC5 HNRNPR ZNF510 MEGF8 SMARCA4 SPINK2 TMEM132B MAP4K2 CENPE RBPJ KRT38 KCNT1 ITGA2 NKAPD1 STK39 RNF169 KCNB2 GORASP2 FUT2 MXI1 SLC33A1 TXLNG EPM2AIP1 DDX18 DTX4 UBL4A OPRL1 BTNL3 CBX2 SPATA17 RLF ATAT1 BPI UFD1 FRA10AC1 RHCG FLRT1 ADAMTS15 GNL2 MAGEH1 FUT3 KLHL7 MGAT2 DHX9 MARK1 RHPN2 KRT23 FHOD3 KRT12 TNFRSF13C ENC1 LAPTM4A MS4A1 B3GLCT TRIM42 TRIM56 OR14J1 E2F4 HECTD1 ZDHHC7 ATP2A3 DENND4B MTNAP1 TASOR2 ASCL3 SARDH RHOB GALNT13 TRIM28 MNT MRFAP1 TGFB3 BUD31 PADI1 RSBN1L ZNF226 DLX6 SRRT GNAT1 SYNE2 DES ARL6IP1 E2F1 ZNF292 SHLD1 REG1B CARD14 SRSF11 NUP62 KAT6A VAC14 VN1R1 CTNNAL1 DR1 IAPP IFI16 RAB11FIP5 RBBP4 RBPMS CNGB1 TAF6L NCR2 SAPCD1 FOXC2 DEFB125 SLC38A6 MGRN1 ANKRD49 GUCY2F MCF2L2 CCNY CHAF1A NRSN2 AGL FAM50A KDM5B CEP295 RNF180 TRIM44 EFNA1 CDC42SE1 RBM5 GAGE1 TIMM10B WNT6 ZNF468 APOL6 MICAL2 RAB1A CHD7 WNT11 NDUFA5 ACAD10 SCARB2 ZDHHC12 RAB18 APBA3 HTR2A SORT1 FGA ZNF444 TMEM63A OR52D1 CAPN12 GTF2H1 IDE MED14 HEATR6 MTHFD2L CFDP1 SOX8 INTS12 SNRPD1 SLC7A7 FAM8A1 CASR LRIF1 ASH2L KDM4B NOTCH1 LEP TDRD3 SH3YL1 BORCS6 SLC22A7 ZNF577 EMP1 PGBD4 ALDH1L1 FASTKD4 CHAMP1 PLAC9 ABAT LRCH4 KCTD17 CHRM1 CH25H THPO HTR2B FOXN4 CNTFR PCDHA10 ZNF34 HSF2 MLXIP EHD3 SMARCC1 KCTD5 NUMA1 ACD CHAD ZCCHC3 PCM1 GARIN4 AVPR1A RIN3 CHRD TMEM106C HOXA2 PADI3 TRAF5 AFAP1L1 IL1RAP SAMD4B PMEPA1 GFRA4 CAPNS1 MT3 PTPRU PLSCR4 TCERG1 RUBCN GRINA PLEKHF2 SLC4A9 IGFBP2 ZNF512 DUSP1 HMGB1 CNNM3 CAMKV PEX12 CCL27 ANK3 LYPD1 SYNRG TEX44 GALNT5 ERBB3 SAPCD2 SV2B ZNF287 CFP ZSWIM5 MTMR4 ZNF22 MAP2K6 BPGM ARHGEF15 DHX40 CD8B KLK12 MCUB DONSON PLEKHH3 FLOT1 FCRLB TMEM119 WDR35 ZNF619 ALG13 GPN3 SMC4 CHERP H1-7 CCR7 FUT6 NECTIN4 ZNF83 JADE1 DOP1A GAB4 BABAM1 FNDC3B OR12D3 SLC9A6 KLHL23 LCP2 TRAP1 LUC7L2 ILDR1 CDC20B SUGP1 GGT7 OTUD7A CHCHD1 UBA5 UHMK1 MAN2C1 ZXDB TINAGL1 RASL10A CBR4 IKBKG GSK3A TRIM38 HCN3 CEACAM3 TDRD6 FETUB PODN ARHGAP24 CDC20 NAA11 BIK BMX NUTM1 LRIG2 ITFG2 ZFAND1 SASS6 SMARCB1 KIF21B SCYL3 FAM13A TASP1 TSPAN5 TIGD2 ZNF43 IRF6 ALOXE3 FAM199X LAP3 PBX3 DNASE1 GOSR1 PDPN ZBTB20 KTN1 TEDC1 LCA5 CSNK1G2 BMP10 DIO3 PRG3 NOG CXCL3 TRAPPC13 FGF1 TYW3 NR1I2 TLE5 UCN3 RNF34 HNRNPF BRD7 MYH6 UBAC1 RNF130 LDLRAD1 HTR1B ACOT6 ZSCAN9 SLC2A3 WDCP ZNF41 CRISP2 CCL1 OBSCN RAPSN POLR2F ZNF26 KIDINS220 ZNF318 PHF13 COQ10B SLC16A10 SLC35E4 RTP4 ZFP28 KIF16B AVL9 MAP4K3 MTERF1 TSPOAP1 SOS2 ZKSCAN7 AGPAT1 KCNT2 MLXIPL KRTAP11-1 RARA RINT1 RAG2 ABCA4 GSN LCK ATP10D RAD21 ZNF799 ZIK1 MXD4 KCNJ1 DAO EEF1AKMT2 ZNF573 WDR38 F11 HIRA DNM1L CSRNP2 MSS51 STK4 APOA5 JPT1 ABL2 NR2C2 DLG5 CLCA1 ZNF518A DGKQ KCTD7 SPTB KCNK1 SPIN1 POP4 CNTROB LRRC47 ZNF175 HSD17B2 TUT7 MYNN MPND ANKRD46 AQP6 ERP27 CLEC14A KRT2 CD72 IZUMO1 C18orf54 CNOT10 PEX11B PCGF1 RPS6 FNDC3A HJURP GRHL2 ABHD17B FCRL4 OR4C15 ADAM28 DRC4 EPB41 MEOX1 ZNF16 DUSP2 TAF9 ARHGEF16 ATXN3 ZNF583 UBN1 TUB ZNF24 ABCE1 DNAJB2 SIX3 RAB11FIP1 GABRQ LYZL4 SPX PLEKHM2 THOC2 SHISA2 RARRES2 HNF4A DEDD TENT4A TMEM70 ZNF20 KHDC4 FGFBP3 HOXA9 MAGI2 AKAP8L QSER1 ARHGEF1 PDS5A DSG4 SAFB AMN CDCA3 ZNF334 IGF2BP3 ABCD3 MOCOS NEU4 TRIM24 ATAD2B HBZ SLCO1A2 ORAI2 H1-2 PAPSS1 PTPN22 ANKIB1 MBNL2 GRAP2 ZNF660 U2SURP ZBTB22 ZFR LDAH INS CUX1 CMKLR1 MOB1A ZNF302 MAPK7 ZKSCAN1 HYAL1 RUNX1 CTDP1 BRWD1 INSRR CEP162 ADAMTS17 SLC27A5 OVOL1 SRR RBM33 BTBD2 GLCE SMIM8 COL6A2 CORO2B STK36 CTAG2 CEBPZ AP2B1 PPP1R13B SEMA6A STIP1 FERMT3 MIER2 C2CD4B EXOSC10 NOX1 PYCR2 SOX12 NEUROG1 SPINK4 B3GNT3 ARFGAP1 MKNK2 NCOA1 CLCN5 EPOR STAG2 SERPINB8 DNAJC8 WDR36 ZBTB26 FGD2 KBTBD2 ZNF267 TOX3 NPAP1 NXNL1 HLTF NUCB2 DEFA4 SH3RF1 HMGCR CST3 RBMS1 SARM1 FKBP8 FN1 OGDH NTRK1 ZNF14 POU3F1 DLC1 STARD3 ARF6 SLC35F5 TANK EPN3 DSCC1 ELF2 MISP FANCE CCL17 USP29 RC3H2 SPTBN2 H2AP APOL5 FOXI1 REC8 TRDMT1 HELQ MS4A2 COL28A1 PKN1 RPAP1 TEK CLDN3 CCDC66 GIMAP4 WWP1 ZSCAN32 CD300A PDIA5 CCDC88C ZNF141 TMC6 LSAMP ACAA2 CTC1 PHACTR3 SV2A MNS1 NIP7 KLK2 LIMCH1 CA6 NCAPG2 ACER1 AMBP PIAS4 RBM4B HAUS2 CELSR2 OXER1 MICU1 TUT4 FLNB ZNF426 SMARCE1 TPRA1 ODAD1 DEF6 ZNF572 PATE1 TTC36 NCR1 CHEK1 CTBP1 USP36 ARL4D GH2 SLC43A3 CACTIN CD300E EFCAB7 TAAR2 FGFR2 PIM1 MFN2 JAK2 MCM7 GOLGA4 PRTN3 HS3ST3A1 LARGE1 OPRM1 PIAS2 CDX1 PVR MPL ANXA4 EZH2 ZNF366 ZNF652 UMPS TMEM79 MMEL1 TRIM33 PLAU CD40LG ZFYVE26 ESCO1 DBR1 RAB3GAP1 ZNF571 PHYHIPL OR5B17 OR51E2 TCF4 RPS6KB1 STAT5B KLK8 CFB ZNF596 USP47
